Paper: PMC9034513
Gene lists read by software from the paper's tables and supplementary files (Rummagene). Names were converted to human gene symbols, whatever the organism studied; row order is not kept.

Column: 12864_2022_8494_MOESM4_ESM.xlsx-19_Common_DEGs-Unnamed_1; 12864_2022_8494_MOESM6_ESM.xlsx-string_protein_annotations-node; 12864_2022_8494_MOESM6_ESM.xlsx-string_network_coordinates-node
Caption: There were 19 commonly DEGs in all the comparisons (Additional file **4**)  Additional file 4
Genes (16): ADA BCL2L1 CISH COMMD7 ERC1 GBE1 HSP90AB1 KLF4 RUNDC3A SLC35B2 SMARCA1 TAF4B VSIG10L WDR33 ZFYVE27 ZNF292

Column: 12864_2022_8494_MOESM13_ESM.xlsx-string_interactions-Additional_file_13_Protein-protein_interaction_of_immunity_and_angiogenesis-related_genes
Caption: was 0.997. ITGAV and ITGB3 had the third-highest overall score of 0.996 (Additional file **13**)  Additional file 13
Genes (14): FYN GIT1 IL1R1 ITGA2 ITGAV ITGB2 MYD88 RAC2 RAP1B TLR3 TLR5 TLR7 TRAF6 VAV1

Column: 12864_2022_8494_MOESM13_ESM.xlsx-string_interactions-Unnamed_1
Caption: was 0.997. ITGAV and ITGB3 had the third-highest overall score of 0.996 (Additional file **13**)  Additional file 13
Genes (14): FYN IL1R1 IL7 IQGAP2 ITGAV ITGB2 ITGB3 MYD88 RAC2 RAP1B TLR4 TLR5 TLR7 TRAF6

Column: 12864_2022_8494_MOESM13_ESM.xlsx-string_protein_annotations-node
Caption: was 0.997. ITGAV and ITGB3 had the third-highest overall score of 0.996 (Additional file **13**)  Additional file 13
Genes (23): F13A1 FYN GIT1 IL1R1 IL7 IQGAP2 ITGA2 ITGAV ITGB2 ITGB3 MAML3 MYD88 NCOR2 PTCH1 RAC2 RAP1B TBXA2R TLR3 TLR4 TLR5 TLR7 TRAF6 VAV1

Column: 12864_2022_8494_MOESM6_ESM.xlsx-string_interactions-Additional_file_6_Protein-protein_interaction_of_19_commonly_expressed_genes
Caption: the lowest pair (TAF4B and WDR33) had a combined score of 0.427 (Additional file **6**)  Additional file 6
Genes (6): BCL2L1 CISH HSP90AB1 KLF4 SMARCA1 TAF4B

Column: 12864_2022_8494_MOESM6_ESM.xlsx-string_interactions-Unnamed_1
Caption: the lowest pair (TAF4B and WDR33) had a combined score of 0.427 (Additional file **6**)  Additional file 6
Genes (7): CISH HSP90AB1 KLF4 SLC35B2 SMARCA1 WDR33 ZNF292
